Source: Rummagene, which extracts columns of genes from supplementary tables. Genes are given as human symbols even where the study used another organism, and not in the table's order.

Genes (18): ANLN, ARHGAP11A, ASPM, CCNB1, CDCA3, DLGAP5, ECT2, GINS1, GMNN, KIF11, KIF20A, KIF2C, NCAPG, NCAPH, NDC80, NUP107, NUSAP1, TOPBP1
Column: ol-15-01-0885.nxml--Gene
Caption: genes possessed a top 1% z-score value and were selectively termed as seed genes (**Table III**)  Seed genes and the distribution of z-scoresGMNNNCAPGKIF11CCNB1NCAPHNUSAP1DLGAP5ECT2NUP107NDC80ANLNKIF20ATOPBP1GINS1CDCA3ARHGAP11AASPMKIF2C

Paper: PMC5772825
